Paper: PMC9935918 (part 1 of 2)
Source: Rummagene, which extracts columns of genes from supplementary tables. Genes are given as human symbols even where the study used another organism, and not in the table's order.

Column: 41467_2023_36553_MOESM4_ESM.xlsx-D1_-_ERES_profiling-T_T_Gene_names
Caption: to generate 293T cells carrying a TECPR2 frame shift mutation that mimicked the HSAN9-associated L440Rfs***1**  Supplementary Dataset 1-8
Genes (1024): AAAS, AARS1, ABCD3, ABCE1, ABCF2, ABI1, ACAT2, ACBD3, ACBD5, ACLY, ACP1, ACSL3, ACTL6A, ACTN1, ACTN4, ACTR1A, ADD1, ADD3, ADSS2, AFDN, AGAP3, AGO2, AGTRAP, AHCTF1, AHNAK, AHSA1, AIMP1, AIMP2, AIP, AKAP1, AKAP11, AKAP12, AKAP13, AKAP17A, AKAP8L, ALDH3A2, ALDOA, ALDOC, AMOT, ANAPC1, ANAPC7, ANK2, ANK3, ANKHD1, ANKLE2, ANKRD17, ANKRD28, ANKS1A, ANLN, ANP32B, ANXA11, ANXA6, ANXA7, AP1B1, AP1M1, AP2A1, AP2B1, AP3B1, AP3D1, AP3M1, APEH, APOBEC3C, APOL2, APPL1, APRT, ARF4, ARF5, ARFGAP1, ARFGAP2, ARFGAP3, ARHGAP21, ARHGEF2, ARHGEF7, ARID1A, ARID1B, ARID2, ARL1, ARL6IP5, ASCC3, ASNS, ATAD2, ATG9A, ATM, ATP13A1, ATP2A2, ATP5F1C, ATP6V1A, ATP6V1H, ATXN10, ATXN2, ATXN2L, AUP1, BAG2, BAG3, BAIAP2, BAIAP2L1, BASP1, BAZ1A, BAZ1B, BCAP31, BCOR, BCR, BEND3, BICD2, BIRC6, BOD1L1, BOP1, BPTF, BRAT1, BUB1B, C1QBP, C8orf33, CACYBP, CAD, CALD1, CALU, CAMK2D, CAMK2G, CAND1, CANX, CAP1, CAPN2, CAPRIN1, CAPZA2, CARM1, CARS1, CAST, CAV1, CC2D1A, CCAR1, CCAR2, CCDC50, CCDC6, CD2AP, CDC27, CDC37, CDC42, CDC42BPA, CDH2, CDIPT, CDK4, CDK5RAP3, CDKAL1, CDKN2A, CDV3, CELF1, CEP170, CEP55, CERS6, CHD4, CHERP, CHUK, CIAPIN1, CIP2A, CIZ1, CKAP2, CKAP4, CKAP5, CKB, CLASP1, CLCC1, CLINT1, CLTA, CLTC, CLUH, CNBP, CNN3, CNOT1, CNOT12, CNOT3, COG7, COMT, COPA, COPB1, COPB2, COPE, COPS3, CORO1C, COXFA4, CPSF6, CPSF7, CRKL, CS, CSDE1, CSE1L, CSNK2A2, CSRP1, CTNNA1, CTNNB1, CTNND1, CTPS1, CTTN, CUL3, CUL4B, CYB5B, CYB5R3, CYFIP1, CYFIP2, CYP51A1, DARS1, DAZAP1, DBN1, DBNL, DCTN2, DDB1, DDRGK1, DDX1, DDX20, DDX24, DDX27, DDX3X, DDX42, DDX50, DDX6, DHCR7, DHX29, DHX30, DHX36, DHX57, DIAPH1, DIAPH3, DICER1, DIDO1, DLG1, DNAJA1, DNAJA2, DNAJC1, DNAJC13, DNM1L, DNM2, DNMT1, DOCK4, DOCK7, DPF2, DPM1, DPYSL2, DPYSL3, DRG1, DRG2, DSG2, DST, DYNC1H1, DYNC1LI1, DYNLL1, DYNLL2, EBP, EDC3, EDC4, EEA1, EEF1A2, EEF1B2, EEF1D, EFTUD2, EIF2A, EIF2AK2, EIF2S1, EIF3A, EIF3B, EIF3D, EIF3E, EIF3G, EIF3I, EIF3J, EIF3K, EIF3L, EIF4A2, EIF4B, EIF4E2, EIF4G2, EIF4G3, EIF4H, EIF5, EIF5B, ELAC2, ELP1, EMD, EML4, EN2, EP300, EPB41, EPB41L2, EPB41L3, EPN1, EPPK1, EPRS1, EPS15, EPS15L1, EPS8L2, ERBIN, ERCC6L, ERH, ERMP1, ESYT1, ESYT2, ETF1, EWSR1, EXD2, EXOSC10, EZR, FADS2, FAF2, FAM114A2, FAM120A, FAM120B, FARSA, FDFT1, FDPS, FERMT2, FHL1, FKBP15, FKBP4, FLII, FLNA, FLNB, FMR1, FNDC3A, FRYL, FTSJ1, FUBP1, FUBP3, FUS, FXR1, FXR2, G3BP1, G3BP2, GAK, GAPVD1, GATAD2B, GBF1, GCA, GCN1, GDI2, GEMIN2, GEMIN4, GEMIN5, GEMIN8, GFAP, GFPT1, GIGYF2, GIT1, GIT2, GLOD4, GLYR1, GNAI3, GNPDA1, GOLGA2, GOLGA3, GOLGA5, GOLGB1, GOPC, GPD2, GPHN, GRAMD1A, GRIPAP1, GSTO1, GTF3C1, GTF3C2, GTF3C3, GTF3C5, GTPBP4, HACL2, HADHA, HARS1, HAT1, HAUS4, HAUS6, HBS1L, HCCS, HDLBP, HECTD1, HELZ, HERC2, HGS, HIP1R, HM13, HMOX2, HNRNPA2B1, HNRNPDL, HNRNPH2, HNRNPH3, HNRNPUL1, HOOK1, HSP90AA1, HSP90AB1, HSPA2, HSPA4, HSPA4L, HSPA6, HSPA8, HSPH1, HTATSF1, HUWE1, IARS1, IDH3G, IGF2BP2, IGF2R, IMPDH1, IMPDH2, INF2, IPO4, IPO5, IPO7, IPO9, IQGAP1, IQGAP2, IRAK1, IRS2, IRS4, IST1, ISYNA1, ITGB1, ITPR2, ITPR3, ITSN2, JPH1, KCTD12, KIAA1217, KIDINS220, KIF11, KIF1A, KIF22, KIF23, KIF2A, KIF5B, KIFBP, KLC1, KLC2, KMT2A, KPNA1, KPNA2, KPNA3, KPNA4, KPNA6, KPNB1, KRT18, KTN1, LARP1, LARP4, LARP4B, LARS1, LAS1L, LASP1, LBR, LCP1, LEMD2, LEMD3, LENG8, LGALS3, LIMA1, LIMD1, LLGL1, LMAN2, LMAN2L, LMNA, LPCAT1, LPCAT2, LPP, LRBA, LRCH2, LRRC40, LRRC47, LRRFIP1, LSM12, LSM14A, LSR, LUZP1, MACO1, MAGT1, MAP1B, MAP1S, MAP7D2, MAP7D3, MAPRE1, MAPRE2, MATR3, MAVS, MCM4, MCM6, MCMBP, MCTS1, MDC1, MDN1, MEPCE, MIA3, MICALL1, MID1, MKI67, MMS19, MON2, MOSPD2, MOV10, MPP1, MPRIP, MRPL4, MRPL43, MRPL47, MRPL9, MSH6, MSI2, MTA1, MXRA7, MYCBP2, MYH10, MYH9, MYL6, MYO6, NAA15, NAMPT, NAP1L1, NAP1L4, NARS1, NBAS, NCAPD2, NCAPG, NCAPG2, NCAPH, NCKAP1, NCOR1, NDC1, NEK9, NEMP1, NENF, NF1, NFKB2, NFXL1, NIPBL, NISCH, NKRF, NMT1, NOC3L, NOL9, NOLC1, NPLOC4, NRBP1, NRDC, NSF, NSFL1C, NSUN2, NT5DC1, NUDC, NUDT21, NUFIP2, NUP107, NUP133, NUP153, NUP155, NUP160, NUP188, NUP205, NUP210, NUP214, NUP35, NUP50, NUP62, NUP85, NUP88, NUP93, NUP98, OAS3, OBI1, OCLN, OCRL, OGT, OPA1, OSBP, OSBPL11, OSBPL3, OSBPL8, OSBPL9, OTUD4, PABPC1, PABPC4, PACSIN2, PAICS, PAIP1, PALLD, PANK4, PARD3, PAWR, PBRM1, PCYT1A, PDCD5, PDCD6, PDCD6IP, PDE4DIP, PDLIM1, PDLIM5, PEBP1, PEF1, PEG10, PELP1, PEX14, PFKP, PFN1, PGD, PGRMC1, PGRMC2, PHF3, PI4KA, PICALM, PIGU, PIK3C2A, PIK3R1, PIK3R2, PKN2, PKP2, PKP3, PKP4, PLAA, PLCG1, PLEKHA5, PLIN3, PLK1, PLS3, PML, PNPLA6, POGZ, POLD1, POLR2A, POLR2B, POP1, POR, PPFIA1, PPIL4, PPM1G, PPP1CA, PPP1R12A, PPP1R12C, PPP1R9A, PPP1R9B, PPP2R5D, PPP5C, PPP6R1, PPP6R3, PRDX4, PREB, PRKAA1, PRKAG1, PRKAR2A, PRKCI, PRKDC, PRMT1, PRMT3, PRMT5, PRPF8, PRRC1, PRRC2A, PRRC2B, PRRC2C, PSMA6, PSMA7, PSMC1, PSMC2, PSMC4, PSMC5, PSMC6, PSMD11, PSMD14, PSMD2, PSMD3, PSMD4, PSME2, PSME3, PSPC1, PTDSS1, PTPN1, PTPN13, PTPN23, PTPRF, PTRH2, PUM1, PURA, PYGB, PYGL, RAB10, RAB11FIP1, RAB13, RAB14, RAB1B, RAB21, RAB34, RAB3GAP1, RAB3GAP2, RAB5B, RAB6A, RAB7A, RABEP1, RABGAP1, RABL3, RABL6, RACGAP1, RAD23B, RAD50, RAI1, RAI14, RALY, RANBP1, RANBP2, RANGAP1, RARS1, RBM10, RBM15, RBM17, RBM26, RBM3, RCN1, RECQL, RELA, REPS1, RER1, RHEB, RHOG, RHOT1, RIF1, RNF2, RNF213, RNF5, RNMT, RNPS1, ROBO1, ROCK1, ROCK2, RPIA, RPP30, RPS13, RPS18, RPS27L, RPS6KA3, RRM1, RRP12, RRP8, RTCB, RTN1, RTN3, RTN4, RTRAF, RTTN, RUFY1, RUVBL1, SACM1L, SAR1A, SART1, SART3, SBF1, SCAF1, SCAF11, SCAMP3, SCD, SCFD1, SCML2, SCRIB, SCYL1, SEC13, SEC16A, SEC22B, SEC23A, SEC23B, SEC23IP, SEC24A, SEC24B, SEC24C, SEC24D, SEC31A, SEC63, SELENOS, SEPTIN11, SEPTIN6, SEPTIN7, SEPTIN9, SERPINH1, SETD1A, SETD2, SF1, SF3B1, SF3B2, SF3B3, SGPL1, SHMT2, SHROOM2, SHTN1, SIN3A, SKIC2, SKIC3, SLC12A2, SLC16A1, SLC1A5, SLC30A5, SLC30A6, SLC30A7, SLC35E1, SLC38A2, SMAP2, SMARCA1, SMARCA2, SMARCA4, SMARCB1, SMARCC1, SMARCC2, SMARCD2, SMARCE1, SMC1A, SMC2, SMC3, SMC4, SMCHD1, SMPD4, SMS, SNAP29, SND1, SNRNP200, SNRNP70, SNRPD1, SNRPD2, SNRPD3, SNRPE, SNRPF, SNTB2, SNU13, SNX9, SPAG5, SPAG9, SPART, SPATS2L, SPCS2, SPTAN1, SPTBN1, SPTBN2, SPTLC1, SPTLC2, SQSTM1, SRCAP, SRI, SRP68, SRPRA, SRPRB, SRRT, SRSF1, SRSF2, STAM, STAM2, STAT1, STAT3, STAU1, STIM1, STIP1, STK26, STT3A, STT3B, STUB1, STX12, STX5, STX7, SUCLA2, SUGP2, SUGT1, SUMO1, SUN1, SUN2, SUPT16H, SUPT5H, SUPT6H, SURF4, SURF6, SUZ12, SVIL, SYAP1, SYNCRIP, SYNE2, SYNGR2, TAB1, TACC1, TACC3, TAF15, TANC1, TARS1, TASOR, TBC1D15, TBC1D4, TBCD, TBK1, TBL1XR1, TBL2, TDRD3, TECR, TEX264, TFG, TFRC, THEM6, THRAP3, THUMPD3, TIA1, TIAL1, TJP1, TJP2, TK1, TKT, TLE3, TLN1, TMEM209, TMEM214, TMEM43, TMF1, TMPO, TMX1, TNPO1, TNPO2, TNPO3, TNRC6B, TOLLIP, TOMM22, TOMM40, TOP2A, TOR1AIP1, TP53, TP53BP1, TP53BP2, TPP2, TPR, TPT1, TPX2, TRAF6, TRAFD1, TRIM28, TRIM33, TRIOBP, TRIP11, TRIP12, TRIP13, TRIP6, TRMT1, TSG101, TSLIG3A, TSLIG3B, TSN, TTC1, TTK, TUBA1C, TUBB6, TUBB8, TUBGCP3, TUBGCP6, TXLNA, TXLNG, U2SURP, UBAP2, UBAP2L, UBE2O, UBE3C, UBQLN2, UBR4, UBXN4, UFL1, UNC45A, UNK, UPF1, USO1, USP10, USP14, USP15, USP19, USP24, USP36, USP47, USP7, USP9X, UTP20, UTRN, VAPA, VAPB, VARS1, VCL, VCP, VDAC3, VPS18, VPS26A, VPS29, VPS35, VTA1, WAPL, WASF2, WASL, WBP2, WDR26, WDR44, WDR6, WDR62, WDR81, WDR91, WIPF2, WNK1, WRNIP1, XPO1, XPO5, XRN1, XRN2, YES1, YIF1A, YIF1B, YIPF5, YLPM1, YTHDC2, YTHDF1, YTHDF2, YTHDF3, YWHAB, YWHAE, YWHAG, YWHAH, YWHAZ, ZC3H11A, ZC3H15, ZC3HAV1, ZFPL1, ZFR, ZFYVE16, ZMYM4, ZNF207, ZNF318, ZNF598, ZNF813, ZNRD2, ZW10, ZYX, ZZEF1

Column: 41467_2023_36553_MOESM4_ESM.xlsx-D3_-_RUSH_profiling-T_T_T_Gene_names
Caption: to generate 293T cells carrying a TECPR2 frame shift mutation that mimicked the HSAN9-associated L440Rfs***1**  Supplementary Dataset 1-8
Genes (433): ABHD12, ACSL3, ACTG1, ACTN4, ADAM10, ADAM17, ADAM9, ADAMTS1, ADPGK, AGRN, ALCAM, ALDH3A2, ALDOA, ALG8, APLP2, APMAP, APP, ASPH, ATP1A1, ATP1B1, ATP1B3, ATP2A2, ATP5F1A, ATP5F1B, ATP5MG, ATP6AP1, ATP6AP2, ATRAID, ATRN, B2M, B3GAT3, B3GLCT, B4GALT3, B4GAT1, BPNT2, BRI3BP, BSCL2, BSG, C1GALT1, C1GALT1C1, CALR, CALU, CANT1, CANX, CCDC134, CCDC47, CD109, CD276, CDC50A, CDH2, CDIPT, CEMIP2, CHID1, CHPF, CHPF2, CHST14, CHSY1, CKAP4, CLCC1, CLPTM1, CLPTM1L, CLU, CNPY3, CNTNAP1, COL14A1, COL4A2, COL6A1, COLGALT1, CPD, CPVL, CRELD1, CRELD2, CRTAP, CS, CTSD, CXADR, CYB5R3, DAD1, DDOST, DNAJB11, DNAJB14, DNAJC10, DNAJC16, DNAJC3, DNASE2, DPM1, DPM3, DPY19L1, DPY19L3, DPY19L4, DSC3, DSG2, EBP, EDEM3, EDIL3, EEF1G, EGFL7, EGFR, EIF2AK3, ELOVL1, ELOVL5, EMC1, EMC7, ENDOD1, ENPP1, EOGT, EPB41L3, EPHA7, ERAP1, ERAP2, ERGIC1, ERGIC2, ERGIC3, ERLEC1, ERLIN1, ERLIN2, ERMP1, ERO1A, ERO1B, ERP29, ERP44, EXT2, EXTL3, FAM20B, FAM3C, FBN2, FDFT1, FKBP10, FKBP14, FKBP2, FKBP7, FKBP9, FKRP, FLNA, FN1, FOXRED2, FSTL1, FUT8, GALNT1, GALNT10, GALNT11, GALNT2, GALNT3, GALNT7, GANAB, GBA1, GDI2, GGCX, GLA, GLB1L2, GLCE, GLG1, GLT8D1, GNAS, GNB1, GNPTAB, GNS, GOLIM4, GOLM1, GOLM2, GOT2, GPAA1, GPC3, GPC4, GRN, GSDMA, GUSB, GXYLT1, H4C1, HACD3, HEXA, HEXB, HLA-A, HLA-C, HM13, HS2ST1, HSD17B4, HSP90B1, HSPA13, HSPA5, HSPA9, HYOU1, IGF1R, IGF2R, IKBIP, INSR, ITGA1, ITGA2, ITGA4, ITGA5, ITGA6, ITGAV, ITGB1, KDELR1, KIAA0319L, KIAA2013, LAMA3, LAMA5, LAMB1, LAMB2, LAMC1, LBR, LDHB, LEMD2, LEMD3, LGALS3BP, LMAN1, LMAN2, LMAN2L, LMF2, LNPEP, LRP1, LRP2, LRPAP1, LRRC8A, MAGT1, MAN1A2, MAN1B1, MAN2A1, MAN2A2, MAN2B1, MANEA, MANF, MBOAT7, MBTPS1, MBTPS2, MCCC1, MCFD2, MDH1, MDH2, MEGF8, MESD, MFGE8, MGAT2, MIA3, MIF, MINPP1, MLEC, MOGS, MPDU1, MPZL1, MT-CO2, MYDGF, NAGLU, NCEH1, NCLN, NCSTN, NDST1, NELL2, NENF, NID1, NME3, NOMO1, NOTCH2, NRP1, NSDHL, NUCB1, NUP210, OS9, OSTC, P3H1, P3H3, P4HA1, P4HA2, P4HB, PC, PCCA, PCCB, PCMT1, PCSK6, PCYOX1, PCYOX1L, PDIA3, PDIA4, PDIA5, PDIA6, PFN1, PGAP1, PGAP4, PHB1, PHB2, PIGG, PIGK, PIGN, PIGS, PIGT, PLD3, PLOD1, PLOD2, PLOD3, PLXNB2, POFUT2, POGLUT2, POGLUT3, POMGNT1, POMGNT2, POMT1, PON2, PPIB, PPM1L, PRDX4, PRKCSH, PSAP, PTGFRN, PTK7, PVR, PXDN, QPCTL, QSOX2, RCN1, RCN2, RPL15, RPL18, RPL18A, RPL21, RPL23A, RPL27A, RPL28, RPL3, RPL32, RPL34, RPL4, RPL7A, RPL8, RPL9, RPN1, RPN2, RPS11, RPS14, RPS16, RPS2, RPS25, RPS3, RPS3A, RPS4X, RPS6, RPS8, RPS9, SARAF, SDF2, SDF2L1, SDF4, SEC11A, SEC62, SEC63, SEL1L, SERPINH1, SFXN1, SHMT2, SIGMAR1, SIL1, SLC25A11, SLC25A3, SLC25A5, SLC30A7, SLC33A1, SLC35B2, SLC3A2, SLIT2, SMPDL3B, SORT1, SPCS2, SPCS3, SRP9, SRPRB, SSR1, SSR4, STOML2, STT3A, STT3B, SUMF2, SUN1, SUN2, SUPT16H, SURF4, SYNGR2, TARS1, TECR, TENM3, TFRC, TGFB1, THEM6, TLCD3A, TM9SF1, TM9SF2, TM9SF3, TM9SF4, TMCO1, TMED1, TMED10, TMED2, TMED3, TMED4, TMED5, TMED9, TMEM109, TMEM131, TMEM165, TMEM259, TMEM33, TMEM38B, TMEM43, TMEM97, TMTC3, TMX1, TMX3, TMX4, TOMM40, TOR1A, TOR1AIP1, TOR1AIP2, TOR1B, TOR3A, TPBG, TTC13, TTC17, TWSG1, TXNDC12, TXNDC15, TXNDC5, UGGT1, UGGT2, UGT8, UQCRC1, UQCRC2, VCP, VDAC1, VDAC2, VDAC3, VKORC1, WLS, XXYLT1, ZMPSTE24

Column: 41467_2023_36553_MOESM4_ESM.xlsx-D4_-_SUSPECS-T_T_Gene_names
Caption: to generate 293T cells carrying a TECPR2 frame shift mutation that mimicked the HSAN9-associated L440Rfs***1**  Supplementary Dataset 1-8
Genes (1292): AAR2, AASS, ABCA7, ABCB1, ABCB11, ABCC1, ABCC4, ABCC5, ABCD1, ABCE1, ABCG2, ACE, ACE2, ACOT8, ACOT9, ACOX3, ACP2, ACTBL2, ACVR1, ACVR1B, ACVR1C, ACVR2A, ACVRL1, ADAM10, ADAM11, ADAM15, ADAM17, ADAM22, ADAM23, ADAM9, ADAMTS1, ADCY3, ADCY6, ADCY7, ADCY9, ADGRA3, ADGRB1, ADGRG2, ADGRG6, ADGRL1, ADGRL3, ADORA2B, AFG3L2, AGK, AGPAT1, AGPAT4, AGRN, AIFM1, AK1, AK4, AKAP8, ALCAM, ALDH1A2, ALG1, ALG11, ALG3, ALG5, ALG6, AMIGO1, AMIGO2, ANKH, ANKLE2, ANO6, ANTXR1, ANTXR2, AP2A1, APBB1, APLP2, APP, APRT, ARF6, ARFGEF1, ARFGEF3, ARHGEF7, ARL15, ARL3, ARL6IP5, ARSA, ASAH1, ASIC1, ASPSCR1, ASRGL1, ATAD1, ATAD3B, ATG9A, ATIC, ATP11A, ATP11B, ATP11C, ATP13A3, ATP1A1, ATP1A2, ATP1A3, ATP1B1, ATP1B2, ATP1B3, ATP2B4, ATP4A, ATP5F1C, ATP5MF-PTCD1, ATP5MG, ATP6AP1, ATP6AP2, ATP6V0A1, ATP6V0A2, ATP6V1H, ATP7A, ATP7B, ATP8A1, ATP8A2, ATRN, AUP1, AXL, B2M, B4GAT1, B9D2, BACE2, BAZ1A, BCAM, BCKDK, BLTP1, BMPR1A, BMPR2, BPTF, BRAP, BSG, BTN2A1, BTN3A2, BTN3A3, BYSL, C1QL1, C1orf159, C2CD5, C2orf72, C3AR1, C3orf80, CA12, CABLES1, CACHD1, CACNA1H, CACNA2D1, CACNG8, CADM1, CADM4, CASK, CAV1, CAV2, CBARP, CCAR1, CCDC28A, CCDC28B, CCDC47, CCKBR, CD109, CD151, CD276, CD2AP, CD302, CD320, CD44, CD46, CD47, CD55, CD58, CD59, CD63, CD70, CD81, CD82, CD9, CD99, CD99L2, CDC20, CDC50A, CDCA2, CDCP1, CDH1, CDH11, CDH17, CDH2, CDH24, CDH3, CDH4, CDH7, CDIPT, CDK2, CDK5, CDK5RAP1, CDON, CDS2, CEBPZ, CELSR1, CELSR2, CEMIP2, CEPT1, CERS1, CERS2, CHL1, CHP1, CHPF2, CHRM3, CHTF18, CIP2A, CLASP2, CLCN3, CLDN12, CLDND1, CLN3, CLN6, CLPTM1L, CLU, CMPK1, CMTM7, CNIH1, CNNM1, CNNM2, CNNM3, CNNM4, CNOT1, CNOT11, CNTFR, CNTN1, CNTN4, CNTNAP2, COG1, COL17A1, COL18A1, COLEC12, COMMD9, COMTD1, COPZ1, CORO2A, CPD, CPM, CPSF3, CPSF6, CPT1A, CPVL, CR2, CRIM1, CRTAP, CSF1, CSPG4, CSPG5, CSTF3, CTDP1, CTNNA1, CTNNA2, CTNNB1, CTNNBL1, CTNND1, CTSA, CTSC, CUL2, CUL7, CXADR, CXCL16, CXCR4, CYB5R1, CYB5R3, CYBA, CYP51A1, CYP7B1, CYRIB, DAD1, DAG1, DAGLB, DBT, DCAKD, DCBLD1, DCBLD2, DCHS1, DDOST, DDR1, DDX10, DDX11, DDX19A, DDX24, DDX47, DDX50, DDX56, DECR1, DEGS1, DFFB, DHCR7, DHRS2, DHRS4, DHRS7, DHRS7B, DIAPH3, DIPK2A, DISP1, DMD, DNA2, DNAJC11, DNASE1L1, DNM1L, DNM2, DOCK11, DOLK, DOLPP1, DOP1B, DPM1, DPP4, DSC2, DSC3, DSG2, DUSP11, DYNC1LI1, DYNC1LI2, DYNLL2, EBP, ECE1, ECHDC1, ECT2, EDA2R, EDIL3, EDNRA, EEFSEC, EFCAB14, EFNB1, EFNB2, EFNB3, EGFLAM, EGFR, EHD4, EIF2D, EIF3E, EIF3F, EIF3L, EIF3M, EIF4G2, ELAPOR2, ELFN1, ELFN2, ELOVL1, ELOVL4, ELOVL5, EMB, EMC1, EMC3, EMC6, EMILIN2, ENPEP, ENPP1, ENPP4, ENTPD1, ENTPD2, EPCAM, EPHA1, EPHA2, EPHA3, EPHA4, EPHA5, EPHA7, EPHB1, EPHB2, EPHB3, EPHB4, ERBB2, ERBB4, ERGIC2, ERMP1, ESRRA, ESYT1, ESYT2, ETF1, ETFA, EVA1B, EXOC1, EXOC4, EXOC6, F11R, F2R, F2RL1, F3, FADS1, FADS2, FAF2, FAM171A1, FAM171A2, FAM171B, FAM174B, FAM234A, FAM234B, FAM8A1, FANCD2, FANCI, FAR1, FARP1, FAS, FASTKD5, FAT1, FAT3, FAT4, FBXW11, FCGRT, FGF2, FGFR1, FGFR2, FGFR3, FGFR4, FGFRL1, FHOD1, FIBP, FLNC, FLOT1, FLOT2, FLRT2, FLRT3, FLT1, FLT3, FLT4, FLVCR1, FN1, FOLR1, FRAS1, FREM2, FUBP1, FYTTD1, FZD1, FZD2, FZD3, FZD5, FZD6, FZD7, FZD8, FZD9, GABBR2, GALNT1, GALNT2, GALNT7, GAS1, GBF1, GCH1, GCN1, GDPD5, GEMIN4, GFM2, GFRA1, GHR, GIT1, GLB1, GLG1, GLMN, GLO1, GNL2, GNPAT, GNS, GOLIM4, GOLM1, GOLM2, GPC1, GPC3, GPC4, GPC6, GPHN, GPM6A, GPM6B, GPR161, GPR180, GPR37, GPR50, GPRC5A, GPRC5B, GPRC5C, GRB10, GRID1, GRM8, GSK3B, GTF3C4, GTSE1, H3C15, HACD3, HACL2, HARS1, HASPIN, HEG1, HERC2, HEXB, HIGD1A, HK2, HLA-A, HLA-B, HLA-C, HLA-DQB1, HLA-G, HM13, HMOX2, HNRNPH3, HS2ST1, HS6ST2, HSD17B12, HSPA2, HSPA4L, HSPA5, HUWE1, HYAL2, HYOU1, ICAM5, ICMT, ICOSLG, IFIT5, IFNAR1, IFNAR2, IFNGR1, IGDCC4, IGF1R, IGF2R, IGSF3, IGSF8, IL10RB, IL13RA1, IL17RA, IL18R1, IL1RAP, IL27RA, IL6ST, ILK, INPP1, INPPL1, INSR, IPO11, IPO4, IPO8, IQGAP3, IRAK1, ISCU, ISM1, ITCH, ITFG1, ITGA1, ITGA2, ITGA3, ITGA4, ITGA5, ITGA6, ITGA7, ITGA8, ITGA9, ITGAV, ITGB1, ITGB3, ITGB4, ITGB5, ITGB6, ITGB8, ITM2B, ITM2C, JAG1, JAG2, JAGN1, JAK1, JAM2, JAM3, JUP, KATNA1, KCNAB2, KCNK1, KCTD12, KDELR1, KDELR2, KDSR, KEAP1, KIAA0319L, KIAA1549, KIAA1549L, KIAA2013, KIF14, KIF22, KIF5A, KIFBP, KIRREL1, KIT, KITLG, KLC1, KLHL7, KLRG2, KPNA4, L1CAM, L3HYPDH, LACTB, LAMA1, LAMA4, LAMA5, LAMB1, LAMB3, LAMC1, LAMP1, LAMP2, LARS2, LAS1L, LCLAT1, LDLR, LDLRAD3, LGALS1, LGALS3, LGALS3BP, LGALS8, LGMN, LGR4, LIFR, LIG1, LINGO1, LIPH, LMAN2, LMBRD1, LMBRD2, LMF2, LNPEP, LPAR1, LPAR2, LPCAT1, LPCAT2, LPCAT3, LPGAT1, LRFN1, LRFN3, LRFN4, LRIG1, LRIG2, LRIG3, LRP1, LRP10, LRP11, LRP2, LRP4, LRP5, LRP6, LRP8, LRPAP1, LRRC15, LRRC4B, LRRC8A, LRRC8B, LRRC8C, LRRC8D, LRRC8E, LRRTM2, LSR, LTAP1, LTN1, LUZP1, LYPD6B, M6PR, MAL2, MALT1, MAN2B1, MANEA, MAP2K2, MAPK3, MAPRE3, MBOAT7, MCAM, MCOLN2, MCOLN3, MCU, MDN1, MEGF8, MEGF9, MELK, MELTF, MERTK, MET, METTL13, METTL15, MFAP2, MFAP3, MFAP3L, MFGE8, MFSD2A, MFSD6, MGRN1, MIB1, MICA, MICB, MKS1, MLF2, MLH1, MME, MMP14, MMP15, MMP16, MMS19, MON2, MOXD1, MPC2, MPDU1, MPP7, MPRIP, MPZL1, MPZL2, MRC2, MRM2, MRPL16, MRPL30, MRPL41, MRPL50, MRPS12, MRTO4, MSMO1, MST1R, MTFP1, MTX1, MYADM, MYO1C, MYO9B, MYORG, MYRF, NAALAD2, NAGK, NAT14, NCAM1, NCAPD2, NCAPG, NCAPG2, NCLN, NCR3LG1, NCSTN, NDC1, NDUFA12, NDUFA13, NDUFA2, NDUFA6, NDUFA7, NDUFA9, NDUFAF6, NDUFS1, NDUFS2, NDUFS3, NDUFS7, NDUFS8, NDUFV1, NDUFV2, NECTIN1, NECTIN2, NECTIN3, NEDD4L, NEFL, NEFM, NEK9, NEO1, NF1, NFKB2, NFS1, NFXL1, NGFR, NGLY1, NID1, NID2, NIPSNAP2, NLGN1, NLGN2, NOB1, NOC2L, NOL10, NOL9, NOTCH1, NOTCH2, NOTCH3, NPC1, NPDC1, NPNT, NPR1, NPTX1, NPTX2, NPTXR, NRCAM, NRG1, NRP1, NRP2, NRXN3, NSDHL, NT5E, NTN1, NTRK3, NUCB1, NUMB, NUP205, NUP210, NUP35, NUP54, NUP58, NUP62, NUP88, OBSCN, OCLN, OGDH, ORAI1, ORC3, OSMR, OXA1L, P2RY1, PACC1, PAFAH1B3, PANK4, PANX1, PARD3, PARL, PARP12, PARS2, PARVA, PATL1, PCDH1, PCDH17, PCDH19, PCDH7, PCDH9, PCDHGB5, PCDHGC3, PCID2, PCNX3, PDCD6, PDK1, PDK3, PEX10, PEX3, PFDN5, PGAP6, PGLS, PHKB, PI4KA, PIANP, PICALM, PIEZO1, PIGK, PIGT, PIP4K2C, PKN1, PKP2, PKP4, PLAUR, PLBD2, PLEKHA1, PLEKHA7, PLOD1, PLPP1, PLPP2, PLPP3, PLPP6, PLS1, PLXDC2, PLXNA1, PLXNA2, PLXNA3, PLXNA4, PLXNB1, PLXNB2, PLXNC1, PLXND1, PNPLA6, PODXL, PODXL2, POLA2, POLD1, POLD3, POLE, POLE2, POLR1B, POLR2E, POM121, PON2, PPFIA1, PPM1F, PPOX, PPT1, PRCP, PRDX4, PRIM1, PRIM2, PRKACB, PRKCSH, PRKD3, PRNP, PROCR, PRORP, PRRT3, PRRT4, PSAP, PSMB5, PSMD1, PSMD11, PSMD14, PSMD4, PSMD7, PSME2, PSMG3, PTBP3, PTCHD1, PTDSS2, PTGER4, PTGFRN, PTK7, PTPMT1, PTPRA, PTPRB, PTPRD, PTPRE, PTPRF, PTPRG, PTPRJ, PTPRK, PTPRM, PTPRS, PTPRU, PTPRZ1, PUS1, PVR, PXDN, PYCR2, PYCR3, QSOX2, RAB10, RAB32, RAB39B, RAB3GAP1, RAB5A, RAB9A, RABL3, RAD51C, RAI14, RANBP6, RARS2, RBBP5, RECK, RELL1, RELT, RER1, RFK, RFTN1, RHEB, RIMOC1, RMP64, RNF128, RNF130, RNF149, RNF150, RNF213, RNF5, ROBO1, ROBO2, ROR1, ROR2, RPAP1, RPL10, RPL23, RPL7L1, RPN2, RPS13, RPS27L, RPUSD3, RRP8, RTKN, RTN3, RTN4, RTN4R, RTN4RL2, RTTN, RYK, S1PR1, S1PR2, S1PR3, SAAL1, SCAMP2, SCAMP3, SCAP, SCARA3, SCARB1, SCARB2, SCARF2, SCD, SCD5, SCFD1, SCN5A, SCYL1, SDC1, SDC2, SDC3, SDK1, SDK2, SDR39U1, SEC11A, SEC61A2, SEC63, SEMA3C, SEMA4B, SEMA4C, SEMA4D, SEMA4G, SEMA6A, SEMA6D, SEMA7A, SERINC1, SERINC3, SETD1A, SEZ6L2, SFXN4, SHISA4, SHISA8, SHMT2, SHPRH, SIGIRR, SLC11A2, SLC12A2, SLC12A4, SLC12A6, SLC12A7, SLC12A9, SLC16A1, SLC17A5, SLC19A1, SLC19A2, SLC1A1, SLC1A3, SLC1A4, SLC1A5, SLC20A1, SLC20A2, SLC22A17, SLC22A23, SLC22A5, SLC23A2, SLC25A12, SLC25A17, SLC25A19, SLC25A22, SLC25A24, SLC25A25, SLC25A32, SLC26A2, SLC26A6, SLC29A1, SLC29A2, SLC2A1, SLC2A12, SLC2A13, SLC30A1, SLC30A7, SLC31A1, SLC35E1, SLC38A1, SLC38A2, SLC38A3, SLC39A10, SLC39A14, SLC39A6, SLC3A2, SLC43A2, SLC44A1, SLC44A2, SLC44A5, SLC45A4, SLC46A1, SLC4A11, SLC4A2, SLC4A4, SLC4A7, SLC4A8, SLC52A2, SLC5A3, SLC5A6, SLC6A15, SLC6A6, SLC6A8, SLC6A9, SLC75A1, SLC7A1, SLC7A11, SLC7A2, SLC7A5, SLC7A6, SLC7A8, SLC9A1, SLC9A6, SLCO2A1, SLCO3A1, SLCO4A1, SLIRP, SLIT1, SLIT2, SLITRK3, SLITRK5, SMAGP, SMARCA1, SMO, SMPD1, SMPD4, SMPDL3B, SNAP23, SNTB2, SNX27, SNX6, SOAT1, SORCS1, SORL1, SORT1, SPCS2, SPCS3, SPINT1, SPINT2, SPN, SPPL2B, SPTLC2, SQSTM1, SRC, SRP9, SRPRA, SRR, SRSF5, SSBP1, SSR4, STAG2, STARD3, STEAP3, STOM, STRA6, STRN4, SURF4, SURF6, SUSD2, SUSD5, SV2A, SYMPK, SYPL1, TAF10, TAF5L, TAF6L, TAGLN3, TAPT1, TBK1, TBXA2R, TCTN1, TCTN2, TCTN3, TECPR2, TECR, TELO2, TENM3, TENM4, TESC, TEX10, TEX264, TFPI, TFRC, TGFBR1, TGFBR2, TGFBR3, TGOLN2, THBD, THEM6, THSD1, TIMM29, TIMMDC1, TIMP3, TJP1, TJP2, TLCD1, TM2D1, TM2D2, TM2D3, TM9SF3, TMC7, TMCO1, TMED10, TMED4, TMEM106B, TMEM109, TMEM117, TMEM126B, TMEM132A, TMEM132E, TMEM138, TMEM147, TMEM160, TMEM161A, TMEM165, TMEM177, TMEM179B, TMEM181, TMEM184A, TMEM184B, TMEM200A, TMEM208, TMEM209, TMEM231, TMEM237, TMEM248, TMEM33, TMEM41B, TMEM43, TMEM51, TMEM63B, TMEM67, TMEM87A, TMEM9, TMEM94, TMT1B, TMX1, TMX3, TNFRSF10A, TNFRSF10B, TNFRSF10D, TNFRSF11A, TNPO3, TOMM22, TOP2A, TP53I11, TPBG, TPP1, TRAM1, TRMT1L, TRMT2A, TRMU, TRPM4, TRPM7, TRRAP, TSEN34, TSFM, TSPAN13, TSPAN14, TSPAN15, TSPAN18, TSPAN3, TSPAN31, TSPAN33, TSPAN4, TSPAN6, TSPAN9, TSPO, TTK, TTYH3, TUBA4A, TUBB3, TUBGCP3, TUBGCP4, TUT7, TXNDC5, TXNDC9, TYRO3, UACA, UBA52, UBAC2, UBAP2, UBAP2L, UBE2G2, UBE2O, UBE4A, UBR2, UBR4, UBXN1, UCKL1, UFL1, UGT8, ULBP1, ULBP3, UNC5B, UQCR10, UQCRQ, URB2, USP34, UTP20, UTP4, VASN, VLDLR, VPS13A, VPS13C, VPS16, VPS35L, VPS4B, VPS50, VPS53, WAPL, WDR3, WDR77, WLS, WNK1, WNT5A, WNT5B, WRNIP1, XAB2, XPO5, XPO6, XXYLT1, YARS1, YIF1A, YIPF1, YIPF2, ZCCHC8, ZDHHC20, ZDHHC5, ZNF622, ZW10
